Paper: PMC6601596
Source: Rummagene, which extracts columns of genes from supplementary tables. Genes are given as human symbols even where the study used another organism, and not in the table's order.

Column: CAM4-8-3428-s001.docx-1-Genes
Caption: or irinotecan‐based chemotherapy, a total of 325 patients were retained for further analysis (Table **S1**)  Click here for additional data file
Genes (32): ABL1, AKT1, APAF1, ASF1A, ATM, ATR, BCL2, CDKN1A, CDKN2A, E2F1, EZR, GADD45A, HIF1A, HIPK2, JUN, MDM2, MDM4, NFATC2, PDCD5, PTEN, RB1, RPL11, RPL23, RPL4, RPL5, SHH, SP1, TP53, TP73, USP10, USP7, XBP1

Column: CAM4-8-3428-s001.docx-5-Gene
Caption: or irinotecan‐based chemotherapy, a total of 325 patients were retained for further analysis (Table **S1**)  Click here for additional data file
Genes (22): ABL1, APAF1, ASF1A, ATR, BCL2, CDKN1A, CDKN2A, EZR, HIF1A, HIPK2, JUN, MDM4, NFATC2, PDCD5, RB1, RPL11, RPL23, RPL4, TP53, TP73, USP10, USP7
